Paper: PMC4312117
Source: Rummagene, which extracts columns of genes from supplementary tables. Genes are given as human symbols even where the study used another organism, and not in the table's order.

Column: cam40004-0043.nxml--Gene_name
Caption: underexpressed in a wide variety of cancer cell lines including carcinoma of the cervix (**4**)  Methylation silencing of PCDH genes in cancer cells of the cervix, liver, head and neck (H&N), endometrium, lung, and breastGene namePCDHA4PCDHA8PCDHA10PCDHA13PCDHB3PCDHB6PCDHB7PCDHB14PCDHGA12PCDHGB6PCDHGB7PCDHGC3
Genes (25): PCDHB7, NRCAM, CEACAM16, CLMP, CEACAM8, DSCAML1, PCDHA10, ICAM5, PCDHB3, CDH15, PCDHGA12, PCDHA13, CDHR1, L1CAM, PCDHGC3, PCDHB14, CDH22, PCDHGB7, PCDHA8, CDH5, PCDH17, PCDHGB6, PCDHA4, CDH16, PCDHB6

Column: cam40004-0043.nxml--Unnamed_0
Genes (12): PCDHA8, PCDHA10, PCDHGB6, PCDHGB7, PCDHB7, PCDHB14, PCDHB6, PCDHA4, PCDHB3, PCDHGA12, PCDHGC3, PCDHA13
